Gene lists read by software from the paper's tables and supplementary files (Rummagene). Names were converted to human gene symbols, whatever the organism studied; row order is not kept.

Genes (74): YWHAG, SERBP1, FGD4, FGGY, ITPKB, ANGPTL7, NSD1, DAGLB, GJB6, RAP1GAP2, ACSF2, SCML4, VBP1, C16orf78, SLC2A2, MICALL1, AMZ2, FCGR3A, BTBD3, SMAD3, PPP1R13B, DNAJC17, MBP, ZDHHC7, LDHAL6B, KCNMA1, QTMAN, PHLPP1, HSPE1, GAS6, BMP2K, PPP4R3A, NUP107, TOB1, KDM4B, SERPINF1, CDRT15L2, WNT3, RTL10, PPARA, AMIGO2, ADCY2, CREBBP, COMMD10, DYNLT4, ATP1A1, CEP78, OTULIN, BNC2, KNOP1, THOC1, CEP162, ADGRL1, TEN1, SYNM, CD82, SLC39A11, SLC15A2, CD226, DAO, ACTA2, ASCL2, CYTH3, STT3B, METTL25, PTN, RBFOX3, KIF26B, UBE2L6, TSEN2, ODC1, FBXW11, KDM4C, MRC2
Column: Table_2.xlsx-DMR-Unnamed_26
Caption: The differentially methylated CpG sites (DMSs) identified within twin pairs is presented in **Supplementary Table 2**  Click here for additional data file

Genes (65): STUM, ZFYVE21, ZNF236, CNTLN, CD58, SOBP, TBX18, FCGR3B, FAM220A, CCNB2, DMAC1, DOK6, SSC4D, ZEB2, FGFR4, JUN, PPARG, SMAD6, CRYL1, BICD1, GNAQ, ADCY9, KDELR2, COLEC12, TNIK, GADD45A, TLK2, RPAP3, NOL10, RAP1B, ALX4, TENT4A, WNT7B, DGKI, SVOP, ANXA3, PGPEP1L, CHAD, EXOSC10, ENPP7, TBX1, CRISPLD2, WNT9B, PTCH2, C11orf21, CH25H, KPNA2, OR1D5, USP22, PLIN3, TRIO, DRC8, SEMA6A, COQ10B, CATSPERB, SERPING1, ZNF423, PPFIA2, EIF3L, STK10, TMA16, OSBPL10, TMEM255B, GPRC5B, BCL2
Column: Table_2.xlsx-DMR-Unnamed_28
Caption: The differentially methylated CpG sites (DMSs) identified within twin pairs is presented in **Supplementary Table 2**  Click here for additional data file

Genes (104): RAB8A, EPB41L1, CACNA1B, HRH4, FLRT2, QKI, TRPS1, FANCC, FLT1, ATG16L1, ZNF618, UBXN4, LMX1B, CORO7, RBBP8NL, OSM, CRACR2A, TMEM216, ORAI1, KCNK2, TFRC, ZNF770, BICDL2, SPMIP9, RIMBP3C, OCA2, DPEP1, KIF26A, CAPZB, SFSWAP, IRX1, SWAP70, TRPM6, OPRK1, TSPAN3, B3GNT7, SOD3, MEF2A, PRR20C, ZNF396, THADA, SLC45A1, DENND4A, EPO, ADRA2A, PIM1, OTULIN, NDUFV2, ROCK2, HDAC4, SELENOW, GPT2, STAB1, ZNF320, NKD1, PRR16, EZR, DNMT3A, MAFB, KCNMB1, FLI1, ECE1, SMIM19, LGALS9B, TLE6, SMNDC1, LAMP1, CEBPG, GPR6, THBS2, KIAA0319, CLMP, FXYD3, SNX9, SMARCA4, C1QTNF9, LIF, NOL11, DPYD, SEMA4A, PRC1, ORM1, SACK1A, VPS4B, NRP1, AGFG2, GALNT2, POLE4, PDXDC1, ACSF3, ASTN1, LRRC3, PANK3, TUBA3D, SIPA1L1, PCP4, KCNK5, NFIX, SH2B2, ANO2, GGT1, ARPC1A, TRIM27, CDK20
Column: Table_2.xlsx-DMR-Unnamed_36
Caption: The differentially methylated CpG sites (DMSs) identified within twin pairs is presented in **Supplementary Table 2**  Click here for additional data file

Genes (88): INPP5D, ASPG, MTCL1, NT5DC2, DTNB, ADGRD1, CYB561A3, PITPNC1, CUX1, DHX15, KCNK17, E2F6, LYL1, SPIN1, TRPM2, SPATA13, CENPF, DPH6, FAM170A, EIF3H, GPAM, RORB, EPHB4, VWF, MICOS10-NBL1, DNAJA2, RGS3, PAPPA2, ZDHHC19, YDJC, BRD7, RSPH3, LRRC28, GATA5, ZNF816, ZNF311, HORMAD2, CUL4A, AOPEP, ZDHHC14, FGD2, TWIST2, PARD3, ZNF521, ETS1, POTEE, KDM2B, ARMC9, COL27A1, PLEKHH2, KPNA7, LMNA, DSCAM, PAN3, SPECC1, SLIT3, CPNE7, TPRX1, VDAC3, NKX6-1, RCCD1, SBF2, CBFA2T3, HK2, NYAP1, THNSL2, PSTPIP1, ZNF77, PARP11, TPM4, ERRFI1, GRAMD1B, R3HDM1, ANKH, SLC24A1, EHMT1, URB2, ZHX1, ATP6V1H, WDR27, CNBD2, NBPF3, TIMM29, MVB12B, PEPD, DUSP5, PCNX1, FIG4
Column: Table_2.xlsx-DMR-Unnamed_38
Caption: The differentially methylated CpG sites (DMSs) identified within twin pairs is presented in **Supplementary Table 2**  Click here for additional data file

Genes (61): PPP1R26, NTHL1, FAM174B, SSR1, RHBDD1, EDEM3, RGCC, TTN, USP46, SPAG4, TGIF1, FMR1, TMSB4Y, DNAH17, FBXL7, STARD13, FAM180A, ARSF, UCKL1, PAM16, SNRPA1, NBPF11, ADAMTS2, OSGIN2, EXOC2, SIAH1, NRN1, FAT1, TM4SF20, RGMA, RNF183, VSTM5, P2RY8, SNX3, SOX1, CABP7, KIF13A, ACVR1C, PMVK, RUNX1T1, ZBED4, NPAS3, MECOM, DICER1, ZSWIM5, KRR1, ASTN1, KCNJ6, PLD6, SCAND3, PGBD5, SEMA6A, TOPAZ1, MAP3K4, SLC17A3, ZNF469, LRRC26, TMPRSS2, TRAPPC9, FGF9, TET3
Column: Table_2.xlsx-DMR-Unnamed_46
Caption: The differentially methylated CpG sites (DMSs) identified within twin pairs is presented in **Supplementary Table 2**  Click here for additional data file

Genes (57): EGLN3, AFG1L, SLC26A7, NHLRC1, GLIS2, DYRK1A, UTY, CCDC141, GRIN1, KL, ACVR1, HEPHL1, RREB1, FARS2, ACTRT3, FOXQ1, COG2, VWA8, GPHRB, TEX29, PCSK6, F13A1, MXRA5, DGUOK, COMMD10, ANKH, ABHD5, HPDL, C1orf21, COL4A4, MPRIP, NF2, CLMN, CYTH1, OLFM1, BSPRY, MCTP2, TRIM27, BANP, ST8SIA2, BRD1, DLGAP1, PLG, ERVMER34-1, DNAJC5, RUFY1, MFF, MTPN, RIPK4, TEX14, PHLDA1, ERGIC3, ZFP42, PAPPA2, N4BP1, PKD1, SLC17A2
Column: Table_2.xlsx-DMR-Unnamed_48
Caption: The differentially methylated CpG sites (DMSs) identified within twin pairs is presented in **Supplementary Table 2**  Click here for additional data file

Genes (106): CACHD1, TENT5A, CHGA, MYO16, SRCIN1, CD180, FBXW11, INO80, PAX5, MYOM2, BCL11B, AGAP1, MLN, SLC13A3, CDK19, VLDLR, AMPD3, CSNK1A1L, ZYX, TRIM27, ADAMTS10, C1GALT1, ULK1, DRD4, NRXN3, PLBD1, PAEP, INO80D, SPOCK1, TANGO6, CABLES1, ATG5, ZNF423, TNRC6C, TMEM14B, SLC7A1, NIPAL4, WNT7B, GDI2, NOTCH1, ARHGAP25, WIPI2, OCSTAMP, TPP1, FBXO6, RNF19A, TKT, TMEM97, SGCZ, GOLPH3, ROR1, BRCA2, SPRR1B, BBX, CYP2E1, SLC22A23, CEP83, PRPF18, SORCS1, ACTC1, MEIS2, KCNH1, CYB5A, CTDSPL, MAFB, TSC22D1, RNF113B, LATS1, ATP11B, THBS1, TERT, ATP5PF, ISM2, KRTAP5-7, ZNF628, PLXNA1, CHRAC1, CYP11B1, ZNF521, CREB3L2, CACNA1B, COCH, DNA2, MRPL23, CTXN1, ZNF766, POP1, RLIG1, NRSN2, USO1, XPO4, BCR, ZNF787, PIK3R5, NEK6, ACSF3, CYP2J2, SHOX, IMMT, CLIP4, PLEKHG6, ZNF184, QTMAN, AK2, DMBX1, CERCAM
Column: Table_2.xlsx-DMR-Unnamed_56
Caption: The differentially methylated CpG sites (DMSs) identified within twin pairs is presented in **Supplementary Table 2**  Click here for additional data file

Genes (89): SH3BP4, ACTL9, RBBP8, STK24, SYCE1, KNCN, CEP290, TMCC3, NUP43, CCZ1B, HRH4, GUCY2C, IGLL1, AMD1, SCFD1, SPRR3, CLPTM1L, EPOP, FRMD4A, CHAC1, KBTBD11, N4BP2L2, NIPAL2, STK10, MMP17, MTUS2, OBP2A, MELK, PTCD3, TUSC3, CHCHD6, CD47, ZNF311, NADSYN1, GRM4, SPTLC2, SERP2, NFIA, H2BC13, RASGRP1, TASOR2, KLHL3, CDH1, NLK, IGF2, AGO2, DIPK1C, UBE2U, DEAF1, ALK, SOX12, PPP2R1A, PDZD2, LATS2, DCHS1, ADAM19, APP, SLC25A16, PSMB7, PXDC1, CBFA2T3, TMEM14C, ATXN10, RBAK, NRP2, G3BP2, PROKR1, ANKRD46, TP53RK, IRS2, AQR, DCP1A, ITGA9, PPP2R3B, EGFL7, SMARCA2, ZEB2, CD9, RCOR3, ADM, CYP11B2, NLRP5, POSTN, PIK3R1, ITPK1, EPHA1, PGM1, C16orf78, SLC13A3
Column: Table_2.xlsx-DMR-Unnamed_58
Caption: The differentially methylated CpG sites (DMSs) identified within twin pairs is presented in **Supplementary Table 2**  Click here for additional data file

Genes (14): DOK4, DAP, TUBA3D, GRB10, NFIX, SMIM19, NTMT1, GPR37L1, ECE1, NEURL1B, BRD1, SLC39A11, LIF, KLHDC4
Column: Table_2.xlsx-DMP-Unnamed_24
Caption: The differentially methylated CpG sites (DMSs) identified within twin pairs is presented in **Supplementary Table 2**  Click here for additional data file

Genes (12): LYL1, ELF3, ASB6, NBPF3, POTEE, SOX9, COBL, HORMAD2, SLC7A5, DUSP1, VDAC3, CCDC102A
Column: Table_2.xlsx-DMP-Unnamed_26
Caption: The differentially methylated CpG sites (DMSs) identified within twin pairs is presented in **Supplementary Table 2**  Click here for additional data file

Genes (9): SLC17A3, CEPT1, TMSB4Y, SOX1, FBXL7, FCHSD2, ZFYVE9, SCAND3, COA6
Column: Table_2.xlsx-DMP-Unnamed_31
Caption: The differentially methylated CpG sites (DMSs) identified within twin pairs is presented in **Supplementary Table 2**  Click here for additional data file

Genes (9): TEX29, TRIM27, SLC17A2, ATG16L2, UTY, CC2D1B, ANKH, LRIF1, SLC35F3
Column: Table_2.xlsx-DMP-Unnamed_33
Caption: The differentially methylated CpG sites (DMSs) identified within twin pairs is presented in **Supplementary Table 2**  Click here for additional data file

Genes (17): ICOSLG, KRTAP5-7, NTHL1, AGAP3, LHX6, ROR1, TMPRSS9, CTXN1, KIN, AFAP1L1, TERT, NCOA2, IGSF5, BBX, TMCC3, BMP3, CSNK1A1L
Column: Table_2.xlsx-DMP-Unnamed_38
Caption: The differentially methylated CpG sites (DMSs) identified within twin pairs is presented in **Supplementary Table 2**  Click here for additional data file

Genes (14): GATD3, POSTN, PKD1, CD47, CLPTM1L, FGF5, GBX1, ITIH2, TRAM1, NADSYN1, TIMM13, B3GALT5, PGM1, ABLIM3
Column: Table_2.xlsx-DMP-Unnamed_40
Caption: The differentially methylated CpG sites (DMSs) identified within twin pairs is presented in **Supplementary Table 2**  Click here for additional data file

Genes (39): SBF2, KCNK2, FAT1, CYP11B1, FBXW11, KCNH1, BBX, PARP11, SLC7A5, TNRC6C, SEPTIN9, OTULIN, EPHB4, MAFB, H2BC13, KLHDC4, HDAC4, RREB1, SCAND3, ZNF184, OSGIN2, OPRK1, DNAJC5, N4BP2L2, BRCA2, ZNF77, GBX1, TRIM27, GPHRB, CBFA2T3, TUBA3D, POTEE, FANCC, AOPEP, AGAP3, PDXDC1, MECOM, ERGIC3, TSPAN3
Column: Data_Sheet_1.docx-0-Genes_in_common
Caption: and high-confidence CpGs per sample. Most CpG sites retained were highly methylated (over 50%, **Supplementary Figure 1**)  Click here for additional data file

Genes (60): CCND2, SIRT1, SCAND3, HS3ST3B1, BBX, SIPA1L1, GNA12, CD82, TLE6, TEKT4, HORMAD2, SLC17A3, WNT7B, TRAPPC9, CRACR2A, ANGPTL7, VMP1, RTL10, KRTAP5-7, FARSB, DYNLT4, CHODL, SEPTIN4, SRGAP1, NOTCH1, PDXDC1, PTN, NFIX, LHX1, WIPI2, TULP4, CYP2E1, PPP1R26, YIF1B, ARSF, ARHGAP25, BCR, MECOM, EXOC8, HOXB3, KIAA0319, PMVK, DNAJC17, LIF, OPRK1, FBXW11, ADAMTSL2, TMSB4Y, DPYSL4, THBS2, NUP107, FAM168B, RBFOX3, ENPP6, ZDHHC7, NRP2, TRIM27, ROR1, ACSF2, FBXL7
Column: fcell-09-656865.nxml--Gene_1
Caption: differentially methylated DMRs per MZ twin pair. Candidate genes containing DMRs are listed in **Table 6**  Differentially methylated regions identified in candidate genesPRDM16DHCR24RPL5SDCCAG8PAX8WNT7ACTNNB1PLXND1TP63NDST1GDF6MGMTAPAF1NCOR2EFNB2PAX9BMP4GABRB3MAFFZD2RPL38SMAD7LARGEHS2ST1PBX1SLMAPPDGFCRUNX2FOXG1ZEB2NSD1BNC2CREBBP/ADCY9CRISPLD2WNT3/WNT9BTBX1WNT7BLMNATHADALMX1BTMEM216OCA2MAFBFGF9ACVR1RIPK4PIK3R5CDH1

Genes (21): PARP11, GBX1, ARHGAP18, TOMM20, ARHGAP21, PKD1, CLPTM1L, DUT, ATP2C2, ZNF395, CC2D1B, TRAM1, ZBTB9, HORMAD2, SCNN1G, CHM, POTEE, PTCH2, TRIM27, UTY, COBL
Column: fcell-09-656865.nxml--Gene_2

Genes (46): GABRB3, CDH1, THADA, NCOR2, DHCR24, FOXG1, CRISPLD2, ACVR1, TMEM216, PBX1, PDGFC, RIPK4, LARGE1, MAFB, RPL5, LMX1B, WNT7B, SDCCAG8, APAF1, PAX8, GDF6, SMAD7, NDST1, TBX1, FZD2, RPL38, FGF9, EFNB2, OCA2, PIK3R5, LMNA, CTNNB1, TP63, PRDM16, ZEB2, SLMAP, MGMT, HS2ST1, MAF, BNC2, RUNX2, PLXND1, WNT7A, PAX9, NSD1, BMP4
Column: fcell-09-656865.nxml--Gene

Genes (52): SPRTN, CRISPLD2, C19orf33, PMP22, TRIM27, ZNF77, TEX14, IRF2, IGLL1, PROKR1, PGM1, MRM1, PCNX1, STK10, SGPP2, C21orf91, OLFM1, ACTRT3, HERC4, ENPP7, NTAN1, DGKI, INO80D, LYL1, CHAD, ALX4, JAKMIP3, FAM163B, MTMR3, ANKH, EGFL7, MXRA5, NADSYN1, CD47, ATP6V1H, TUBD1, UTY, RXYLT1, PARP11, PTCH2, RBAK, GTF2H5, HORMAD2, SLC17A2, WDR27, RAP1B, AMZ1, ZNF311, TBX1, ATXN10, EXOSC10, SYCE1
Column: fcell-09-656865.nxml--Gene2

Paper: PMC8149607
